Paper: PMC11202200
Source: Rummagene, which extracts columns of genes from supplementary tables. Genes are given as human symbols even where the study used another organism, and not in the table's order.

Column: cancers-16-02182.nxml-Table_2-Protein
Genes (13): PXN, CDH1, EEF2K, EIF4G1, VHL, NOTCH1, TSC2, DVL3, RPS6KB1, MAP2K1, YBX1, EGFR, STAT5A
